Gene lists read by software from the paper's tables and supplementary files (Rummagene). Names were converted to human gene symbols, whatever the organism studied; row order is not kept.

Genes (5): CEACAM5 COL1A1 COL3A1 LIPF MISP
Column: fmolb-09-857320.nxml--Host_gene
Caption: hub circRNAs, their interacted GC related miRNAs and their host genes were given in **Table 4**  The five hub circRNAs, their interacted gastric cancer related miRNAs and the host genes of the circRNAsMISPCOL3A1LIPFCEACAM5COL1A1

Paper: PMC8960148
